Paper: PMC12592424
Source: Rummagene, which extracts columns of genes from supplementary tables. Genes are given as human symbols even where the study used another organism, and not in the table's order.

Column: 41467_2025_65487_MOESM9_ESM.xlsx-Mouse_BEC-endfoot_LR_pairs-Ligand_human_gene_name; 41467_2025_65487_MOESM9_ESM.xlsx-Macnair2025-Ligand_human_gene_name; 41467_2025_65487_MOESM9_ESM.xlsx-Yang2022-Ligand_human_gene_name; 41467_2025_65487_MOESM9_ESM.xlsx-Wojtas2024-Ligand_human_gene_name; 41467_2025_65487_MOESM9_ESM.xlsx-Hill2025-Ligand_human_gene_name
Genes (181): ADA ADAM10 ADAM12 ADAM15 ADAM17 ADAM9 ADCYAP1 AGRN ANG ANGPT2 ANXA2 APOE APP BDNF BGN BMP2 BMP4 BMP5 BMP6 BMP7 BSG C3 CALM1 CALM2 CALM3 CALR CCN1 CCN2 CCN3 CD14 CDH1 CNTN6 COL1A1 COL1A2 COL3A1 COL4A1 COL4A2 COL4A5 COL4A6 COMP CTF1 CTSD CX3CL1 CXCL10 CXCL12 CXCL9 DLK2 DLL1 DLL4 DSCAM EFNA1 EFNA2 EFNA3 EFNA4 EFNA5 EFNB1 EFNB2 EFNB3 EGFL7 FBLN1 FBN1 FGF1 FGF11 FGF12 FGF13 FGF14 FGF2 FN1 GAS6 GDF10 GDF11 GNAI2 HBEGF HGF HSP90AA1 HSP90B1 HSPA1A HSPG2 ICAM1 ICAM2 IGF1 IGF2 IL33 INHBA ITGB1BP1 JAG1 JAG2 JAM2 JAM3 L1CAM LAMA1 LAMA2 LAMA4 LAMA5 LAMB1 LAMC2 LCN2 LGALS3 LGALS3BP LGALS8 LRIG1 MDK MFAP2 MFGE8 MFNG MIF MMP2 NCAM1 NPNT NPY NRG1 NRG2 NRG3 NTN1 NTN3 NTNG1 NTNG2 OMG PDGFA PDGFB PDGFC PDGFD PGF PLAT PLAU PON2 POSTN PRG4 PROS1 PSAP PSEN1 PSEN2 RELN RGMA RGMB RTN4 S100B SEMA3A SEMA3B SEMA3C SEMA3E SEMA3F SEMA3G SEMA4A SEMA4C SEMA4D SEMA4G SEMA5A SEMA6A SEMA6B SEMA6C SEMA6D SEMA7A SERPINE1 SFRP1 SLIT1 SLIT2 SLIT3 SPP1 TF TGFA TGFB1 THBS1 TIMP1 TLN1 TNC TNFSF12 VCAM1 VCAN VEGFA VEGFC VEGFD VIM VIP VTN VWF WNT10B WNT4 WNT5A WNT7B WNT9A

Column: 41467_2025_65487_MOESM9_ESM.xlsx-Mouse_BEC-endfoot_LR_pairs-Receptor_human_gene_name; 41467_2025_65487_MOESM9_ESM.xlsx-Macnair2025-Receptor_human_gene_name; 41467_2025_65487_MOESM9_ESM.xlsx-Yang2022-Receptor_human_gene_name; 41467_2025_65487_MOESM9_ESM.xlsx-Wojtas2024-Receptor_human_gene_name; 41467_2025_65487_MOESM9_ESM.xlsx-Hill2025-Receptor_human_gene_name
Genes (76): ACVR1B ADCYAP1R1 ALCAM APLP2 BCAM BMPR1A BMPR2 CD44 CD47 CD9 CNR1 DCC DPP4 EGFR EPHA4 EPHA5 EPHA7 EPHB1 EPHB2 EPHB3 EPHB6 ERBB2 ERBB4 FGFR1 FGFR3 FZD2 FZD7 GPR37 GPR37L1 GRM4 GRM7 HTR2A IGF2R IL1RAP IL6ST ITGA3 ITGA6 ITGA7 ITGAM ITGAV ITGB1 ITGB6 ITGB8 LINGO1 LRP1 LRP1B LRP4 LRRC4C MERTK NEO1 NOTCH1 NOTCH2 NRCAM NRP2 NTRK2 NTRK3 P2RX4 P2RX7 PDGFRB PLXNA1 PLXNA2 PLXNA3 PLXNA4 PLXNB1 PLXNB2 PLXND1 PTPRJ PTPRS ROBO1 ROBO2 SLC22A17 TFRC TSPAN14 TSPAN15 UNC5A UNC5C
